Source: Rummagene, which extracts columns of genes from supplementary tables. Genes are given as human symbols even where the study used another organism, and not in the table's order.

Genes (40): PIK3CA, CTDNEP1, PRDM6, EOMES, SNCAIP, KHDRBS2, CTNNB1, TBR1, ZIC1, KDM4C, MYCN, SEMA3D, RBM24, KDM6A, MED12, DDX31, CCND2, GFI1, ACVR2B, FLG, KCNA1, KDM5A, BRCA2, FAT1, GFI1B, CDK6, ZMYM3, SMARCA4, UNC5D, MYC, OTX2, KBTBD4, FOXG1, OAS1, KDM1A, KMT2C, ATM, CHD7, TERT, KMT2D
Column: 13045_2019_Article_712.nxml--Gene_chromosome
Caption: 58% of samples and loss of 17p (55%) along with a loss of 16q (4**2**)  Frequent genetic alterations in group 4 MBs according to [6, 12, 28, 38, 40, 113]17q17p7q8p7p8q11p11qXPRDM6SNCAIPGFI1BDDX31MYCCHD7KDM6AKBTBD4KMT2CZMYM3OTX2MYCNKDM4CZIC1CDK6FLGKMT2DTBR1TERTGFI1CCND2CTNNB1CTDNEP1KDM1AKDM5APIK3CAATMBRCA2FAT1MED12SMARCA4ACVR2BSEMA3DFOXG1KCNA1EOMESKHDRBS2RBM24UNC5DOAS1

Paper: PMC6420757
